Paper: PMC8069362
Gene lists read by software from the paper's tables and supplementary files (Rummagene). Names were converted to human gene symbols, whatever the organism studied; row order is not kept.

Column: diagnostics-11-00690.nxml--Unnamed_1
Caption: in sarcomas, as well as amplifications, deletions, single nucleotide variants (SNV) and aberrant methylation (**Table 1**)  Summary of immunohistochemical surrogates for the detection of genetic alterations in sarcomasCCNB3BCORWT1 C-terminusPAX3/7-FOXO1PAX3STAT6ALKROS1Pan-TrkSS18-SSXCAMTA1TFE3FOSBFOSDDIT3MDM2/CDK4SMARCB1SMARCA4SDHBPRKAR1AH3K27me3G34WK36MNKX2.2NKX3.1WT1 and ETV4MUC4DOG1
Genes (19): ALK, ANO1, BCOR, CAMTA1, CCNB3, DDIT3, FOS, FOSB, MUC4, NKX2-2, NKX3-1, PAX3, PRKAR1A, ROS1, SDHB, SMARCA4, SMARCB1, STAT6, TFE3
